Gene lists read by software from the paper's tables and supplementary files (Rummagene). Names were converted to human gene symbols, whatever the organism studied; row order is not kept.

Genes (59): ARID3A ATOH8 BATF2 CASZ1 CBX7 CREB3L1 CUX1 ERG FOXI2 FOXK1 FOXK2 GATA2 GFI1 HEYL HIF3A HOXA10 HOXA3 HSF4 IRF5 JARID2 KDM2A KLF13 KLF9 MESP1 MLLT10 NFATC4 NFE2 NFE2L3 NFIC NFIX NKX2-3 PITX3 PRDM16 RARA SMARCD3 SOX10 SP140L SREBF1 SSRP1 TBX1 TBX2 TEF TFDP1 TRERF1 VENTX ZBTB17 ZBTB3 ZBTB38 ZBTB47 ZC3H7A ZNF20 ZNF267 ZNF319 ZNF503 ZNF598 ZNF609 ZNF668 ZNF697 ZNF710
Column: 13148_2015_64_MOESM6_ESM.xlsx-transcription_factors-Unnamed_1

Genes (284): ABHD16A ACADS ACTN3 ADCK2 ADCY7 ANKRD33B ARHGAP45 ARHGEF28 ARID3A ARPP21 ARSG ASB16 ATG4D ATG5 ATOH8 B3GALT4 B4GALNT1 BAHCC1 BATF2 BCL10 BLVRB BRSK2 BSND BST2 C1QL3 CACNB3 CARMIL2 CAVIN1 CAVIN3 CBX7 CCDC33 CCN5 CDC42BPB CDH23 CDH4 CEACAM7 CHCHD6 CHRNE CITED4 CLEC16A CLEC3B CLIP4 CNFN CNIH2 CNTD1 CNTNAP1 COBL COL16A1 COL20A1 COL8A2 CORO2B CREB3L1 CRIP2 CRYL1 CTSF CXXC5 CYP26B1 CYP4F3 CYTH3 DCDC2B DECR1 DEF6 DEFA4 DEFB132 DEGS2 DGKZ DHX58 DICER1 DIS3L2 DNASE2 DOCK6 EHD1 ELFN1 ELFN2 ELMOD2 EMILIN1 EMP1 ENTPD7 EOGT ERC2 ESRP2 FAM124A FAM53B FANCE FBLIM1 FBXL8 FDFT1 FHIP2B FLII FOXI2 FOXK1 FOXK2 FRMD8 FSCN1 GALNT14 GALNT2 GAS2L3 GATA2 GFPT2 GGCT GGT7 GLIPR1L2 GLTP GLUD1 GMDS GPR132 GPR3 GPSM3 GRIN2D GRK2 GRN HDAC4 HEYL HK2 HLA-B HLA-C HLA-DMA HLA-DPB1 HOXA10 HPS6 HSPG2 ICAM3 IGF1R IGSF9B IL17RD INKA2 INPP5E ITGAX ITGB5 ITPKA ITPR3 JAG1 JARID2 KATNB1 KCTD18 KIAA1614 KIF26B KLF13 KLF9 KRT81 LAG3 LDLRAD1 LPCAT1 LRFN1 LRRC59 LRRC71 MACROD1 MAN1C1 MAP3K7CL MAS1L MESP1 MGMT MICA MIF4GD MRTFA MTCH1 MTHFD1L MUC5B MYOM3 NACC2 NANOS3 NCLN NES NEURL3 NFATC4 NFE2 NFE2L3 NFIC NFIX NHERF1 NHLRC1 NKX2-3 NOD2 NODAL OAF OR7G3 OTOS PCBD2 PCNT PDZK1IP1 PEA15 PGCKA1 PIGL PITX3 PLCH1 PLEKHO2 PLXNC1 POM121C PPP1R26 PRPH PRRT2 PSD2 PSTPIP1 PTGER2 PTGER4 PTK6 PTPRE RASA3 RBM45 RFTN2 RGCC RHBDF1 RHBDL3 RNF2 RPH3AL RSAD2 S100A10 S100A6 SDCBP2 SEC31B SERTAD4 SESN2 SH3BP4 SH3PXD2A SHANK2 SLC22A5 SLC22A8 SLC35F2 SLC35F3 SLC43A2 SLC52A3 SLIT1 SNED1 SORBS3 SORL1 SOX10 SP140L SPAG7 SPEG SPRYD3 SSH2 SSRP1 STK38L SVIL SYT13 TAFA2 TAMALIN TBC1D8 TBCD TBX2 TEF TEX26 TG TIMP2 TMC2 TMEM140 TMEM190 TMEM40 TNFRSF8 TNXB TOMM34 TPCN2 TRERF1 TRIM15 TRIM26 TRPM4 TRPV2 TSNARE1 TTC22 UBALD2 UBE2O ULK1 UNC5B VAC14 VENTX VWA5B2 WDR90 WFIKKN2 WNT6 WTIP YTHDF1 ZBTB17 ZBTB3 ZBTB38 ZC3H7A ZNF20 ZNF267 ZNF503 ZNF598 ZNF609 ZNF668 ZNF697 ZNF710 ZNRF1
Column: 13148_2015_64_MOESM1_ESM.xlsx-analyzed-Unnamed_8

Genes (113): ACTN3 ARHGEF28 ARID3A ASB16 ATG4D B3GALT4 B4GALNT1 BCL10 BLVRB BRSK2 BSND C1QL3 CACNB3 CAVIN3 CDH4 CEACAM7 CHCHD6 CHRNE CLEC3B CLIP4 CNTNAP1 COBL COL8A2 CRYL1 CYP26B1 DGKZ DHX58 DOCK6 ELFN2 ESRP2 FAM124A FBLIM1 FBXL8 FHIP2B FLII FOXI2 FOXK1 FOXK2 FRMD8 GALNT2 GAS2L3 GFPT2 GGT7 GMDS GPR132 GPSM3 GRIN2D HEYL HOXA10 HPS6 HSPG2 IGSF9B IL17RD ITPKA ITPR3 KCTD18 KLF9 KRT81 LAG3 LDLRAD1 LRFN1 LRRC71 MACROD1 MAN1C1 MGMT MICA MUC5B NES NEURL3 NFIX NKX2-3 NODAL OTOS PEA15 PITX3 PLXNC1 POM121C PSD2 PSTPIP1 RFTN2 RHBDF1 RHBDL3 RNF2 RPH3AL RSAD2 S100A6 SEC31B SH3BP4 SLC35F3 SLIT1 SNED1 SOX10 SP140L SPEG SVIL SYT13 TAMALIN TBC1D8 TBX2 TMC2 TMEM140 TMEM190 TNXB TRIM15 TRIM26 TRPM4 TSNARE1 TTC22 ULK1 WFIKKN2 WNT6 WTIP ZBTB38
Column: 13148_2015_64_MOESM1_ESM.xlsx-age-modified_in_sorted_cells-Unnamed_3

Genes (28): ADCY9 ARID3A ATP6V0E1 CCDC149 CCDC97 CD1D CD84 CHD5 CHI3L1 CMTM8 DNAJC9 F2RL1 GALNT2 GNG12 KLF9 PDE6A PRPH2 PRTN3 RASSF4 RIN2 SNED1 TBCD THAP3 TNXB UNC13D USP7 ZCCHC24 ZHX2
Column: 13148_2015_64_MOESM1_ESM.xlsx-filtered_out-UCSC_REFGENE_NAME

Genes (15): ARHGEF7 BMPR2 EFNB1 HDAC3 KCNA3 MAPK8 NLK PLD1 PRKCQ PTPN6 SMAD1 SMAD5 SMURF2 TRIO ZBTB16
Column: 13148_2015_64_MOESM3_ESM.xlsx-NEST_analysis-Unnamed_2

Genes (519): ABCA2 ABCC3 ABHD16A ABTB3 ACADS ACADVL ACSF3 ACSM3 ACTL10 ACTN1 ACTN3 ADAM33 ADAMTS2 ADCK2 ADCY7 AFAP1L2 AHCYL2 ALDH3B1 AMPD2 ANGPTL2 ANKRD2 ANKRD33B AP1M1 APBB2 ARHGAP17 ARHGAP45 ARHGEF2 ARHGEF28 ARHGEF7 ARID3A ARPP21 ARSG ASB10 ASB16 ATG4D ATG5 ATOH8 ATP11A AUTS2 B3GALT4 B4GALNT1 BABAM2 BACC1 BAD BAHCC1 BATF2 BCL10 BLOC1S2 BLVRB BRSK2 BSDC1 BSND BST2 BTBD19 BUD31 C19orf12 C1QL3 C1RL C1orf210 CA7 CACNA1C CACNB3 CALHM2 CAMK2A CAMKK1 CARMIL2 CASP2 CASZ1 CAVIN1 CAVIN3 CBX7 CCDC33 CCDC59 CCDC82 CCN5 CD58 CDC42BPB CDC50A CDH23 CDH4 CEACAM7 CHCHD6 CHLSN CHRNE CISH CITED4 CLDN2 CLDN5 CLEC16A CLEC3B CLIP4 CLU CLXN CMTM7 CNFN CNIH2 CNTD1 CNTNAP1 COBL COL11A2 COL16A1 COL20A1 COL8A2 COPS9 CORO2B CREB3L1 CRIP2 CRTC1 CRYL1 CST7 CTSD CTSF CUX1 CXCR4 CXXC5 CYP26B1 CYP4F3 CYTH3 DCDC2B DCST1 DCST2 DDR1 DECR1 DEF6 DEFA4 DEFB132 DEGS2 DGKA DGKZ DHRS1 DHRS9 DHX58 DICER1 DIP2A DIS3L2 DLG4 DMKN DNASE2 DOCK6 DRC3 DRG2 DYNLT4 EHD1 ELFN1 ELFN2 ELMOD2 EMILIN1 EMP1 ENTPD7 EOGT EPOP ERC2 ERG ESRP2 FABP7 FAM114A1 FAM124A FAM162A FAM53B FANCE FBLIM1 FBLN7 FBXL8 FBXW7 FDFT1 FHIP2B FHL2 FKBP6 FLCN FLII FMNL1 FOXI2 FOXK1 FOXK2 FRMD8 FSCN1 FUT3 FUT7 FYB2 GABBR1 GAL3ST1 GALNT14 GALNT2 GAS2L3 GASK1B GATA2 GCK GCNT2 GFI1 GFPT2 GFRA4 GGCT GGT7 GLIPR1L2 GLTP GLUD1 GMDS GP1BB GPR132 GPR137 GPR3 GPRC5C GPSM3 GRIN2D GRK2 GRN GTF2IRD1 HDAC4 HELZ2 HERC6 HEYL HGF HIF3A HK2 HLA-B HLA-C HLA-DMA HLA-DPB1 HOXA10 HOXA3 HOXB6 HPN HPS6 HR HSD3B7 HSF4 HSPG2 HYAL3 ICAM3 IGF1R IGSF9B IL17RD IL18BP IMPDH2 INKA2 INPP1 INPP5E INSC IRF5 ITGAX ITGB5 ITPK1 ITPKA ITPR3 JAG1 JARID2 JRKL KATNB1 KCNAB2 KCNQ4 KCTD18 KDM2A KDM2B KIAA1614 KIF26B KLF13 KLF9 KRT80 KRT81 LAG3 LDLRAD1 LDLRAD4 LPCAT1 LRFN1 LRRC59 LRRC71 LTB4R LTBP3 LY86 MACROD1 MAD1L1 MAN1C1 MAP3K7CL MAP4K1 MAPK10 MARK2 MAS1L MCF2L MESP1 METTL25 METTL26 MGAT5B MGMT MGRN1 MIB2 MICA MIF4GD MIX23 MLLT10 MRTFA MTCH1 MTHFD1L MUC5B MYL6 MYO15A MYOM3 NACC2 NANOS3 NAV2 NCLN NECAB3 NES NEURL3 NFATC4 NFE2 NFE2L3 NFIC NFIX NGEF NHERF1 NHLRC1 NKX2-3 NOD2 NODAL NRG2 NRXN2 NTRK3 OAF OAS1 OR7G3 OSBPL5 OTOA OTOS PACS2 PADI4 PANX2 PCBD2 PCNT PDAP1 PDE2A PDE9A PDLIM4 PDZK1IP1 PEA15 PGCKA1 PHF1 PIDD1 PIGL PILRA PILRB PITX3 PLCH1 PLD1 PLEC PLEKHB1 PLEKHO2 PLPPR2 PLXNC1 PNKD POGLUT1 POM121C PPM1M PPP1R18 PPP1R26 PPP2R2B PPT2 PRDM16 PRDX5 PRKCZ PRMT2 PRPH PRRT1 PRRT2 PSD2 PSTPIP1 PTGER2 PTGER4 PTK6 PTK7 PTPRE PTPRF PTPRN2 QRICH1 RALGPS1 RAP1GAP2 RARA RASA3 RBKS RBM45 RECQL5 RFTN2 RGCC RGMA RGS10 RGS9 RHBDF1 RHBDL3 RHOBTB2 RNASEK RNF182 RNF2 RPH3AL RPL3 RPS6KA4 RSAD2 S100A10 S100A6 SAA1 SARDH SCOC SDCBP2 SDS SEC31B SERTAD4 SESN2 SH2D4B SH3BP4 SH3PXD2A SHANK2 SKAP1 SLC1A5 SLC22A5 SLC22A8 SLC23A2 SLC35F2 SLC35F3 SLC43A2 SLC52A3 SLC67A1 SLCO3A1 SLIT1 SMARCD3 SNED1 SNX20 SORBS3 SORL1 SOX10 SP140L SPAG7 SPART SPEG SPMIP8 SPRYD3 SREBF1 SSH1 SSH2 SSRP1 ST6GAL2 STARD13 STK38L SVIL SYT13 TAFA2 TAMALIN TBC1D8 TBCD TBX1 TBX2 TEF TEX26 TEX264 TFDP1 TG TIMP2 TIPE1 TMC2 TMEM139 TMEM140 TMEM190 TMEM40 TNFRSF8 TNFSF14 TNXB TOM1L2 TOMM34 TPCN2 TRERF1 TRIM15 TRIM26 TRIM50 TRIM7 TRMT1 TRMT112 TRPM4 TRPV2 TSC2 TSNARE1 TSPAN14 TSPO TTC22 TUBB3 UBALD2 UBE2O ULK1 UNC45A UNC5B UPP1 USP2 VAC14 VARS2 VAV2 VENTX VPS13D VWA1 VWA5B2 WDR90 WFIKKN2 WNT6 WTIP YTHDF1 YY1AP1 ZBTB17 ZBTB3 ZBTB38 ZBTB47 ZC3H7A ZMYND8 ZNF20 ZNF267 ZNF319 ZNF503 ZNF598 ZNF609 ZNF668 ZNF697 ZNF710 ZNRF1 ZPBP ZYX
Column: 13148_2015_64_MOESM3_ESM.xlsx-input_list-Gene_symbol

Genes (498): ABCA2 ABCC3 ABTB3 ACADS ACADVL ACSF3 ACSM3 ACTN1 ADAM33 ADAMTS2 ADCK2 ADCY7 AFAP1L2 AHCYL2 AMPD2 ANGPTL2 ANKRD2 ANKRD33B AP1M1 APBB2 ARHGAP17 ARHGAP45 ARHGEF2 ARHGEF28 ARHGEF7 ARID3A ARPP21 ARSG ASB10 ASB16 ATG4D ATG5 ATOH8 ATP11A AUTS2 B3GALT4 B4GALNT1 BABAM2 BAD BATF2 BCL10 BLOC1S2 BLVRB BRSK2 BSDC1 BSND BST2 BTBD19 BUD31 C19orf12 C1QL3 C1RL C1orf210 CA7 CACNA1C CACNB3 CALHM2 CAMK2A CAMKK1 CARMIL2 CASP2 CASZ1 CAVIN1 CAVIN3 CBX7 CCDC33 CCDC59 CCDC82 CCN5 CD58 CDC42BPB CDC50A CDH23 CDH4 CEACAM7 CHCHD6 CHLSN CHRNE CISH CITED4 CLDN2 CLDN5 CLEC16A CLEC3B CLIP4 CLU CLXN CMTM7 CNFN CNIH2 CNTD1 CNTNAP1 COBL COL11A2 COL16A1 COL20A1 COL8A2 COPS9 CORO2B CREB3L1 CRIP2 CRTC1 CRYL1 CST7 CTSD CTSF CUX1 CXCR4 CXXC5 CYP26B1 CYP4F3 CYTH3 DCDC2B DCST1 DCST2 DDR1 DECR1 DEF6 DEFA4 DEFB132 DEGS2 DGKA DGKZ DHRS1 DHRS9 DHX58 DICER1 DIP2A DIS3L2 DLG4 DMKN DNASE2 DOCK6 DRC3 DRG2 DYNLT4 EHD1 ELFN1 ELFN2 ELMOD2 EMILIN1 EMP1 ENTPD7 ERC2 ERG ESRP2 FABP7 FAM114A1 FAM124A FAM162A FAM53B FANCE FBLIM1 FBLN7 FBXL8 FBXW7 FDFT1 FHIP2B FHL2 FKBP6 FLCN FLII FMNL1 FOXI2 FOXK1 FOXK2 FRMD8 FSCN1 FUT3 FUT7 FYB2 GABBR1 GAL3ST1 GALNT14 GALNT2 GAS2L3 GASK1B GATA2 GCK GCNT2 GFI1 GFPT2 GFRA4 GGCT GGT7 GLIPR1L2 GLTP GLUD1 GMDS GP1BB GPR132 GPR137 GPR3 GPRC5C GPSM3 GRIN2D GRK2 GRN GTF2IRD1 HDAC4 HERC6 HEYL HGF HIF3A HK2 HLA-B HLA-C HLA-DMA HLA-DPB1 HOXA10 HOXA3 HOXB6 HPN HPS6 HR HSD3B7 HSF4 HSPG2 HYAL3 ICAM3 IGF1R IGSF9B IL17RD IL18BP IMPDH2 INPP1 INPP5E INSC IRF5 ITGAX ITGB5 ITPK1 ITPKA ITPR3 JAG1 JARID2 JRKL KATNB1 KCNAB2 KCNQ4 KCTD18 KDM2A KDM2B KIAA1614 KIF26B KLF13 KLF9 KRT80 KRT81 LAG3 LDLRAD1 LDLRAD4 LPCAT1 LRFN1 LRRC59 LTB4R LTBP3 LY86 MACROD1 MAD1L1 MAN1C1 MAP3K7CL MAP4K1 MAPK10 MARK2 MAS1L MCF2L MESP1 METTL26 MGAT5B MGMT MGRN1 MIB2 MICA MIF4GD MIX23 MLLT10 MRTFA MTCH1 MTHFD1L MUC5B MYL6 MYO15A MYOM3 NAA80 NACC2 NANOS3 NAV2 NCLN NECAB3 NES NFATC4 NFE2 NFE2L3 NFIC NFIX NGEF NHERF1 NHLRC1 NKX2-3 NOD2 NODAL NRG2 NRXN2 NTRK3 OAF OAS1 OR7G3 OSBPL5 OTOA OTOS PACS2 PADI4 PANX2 PCBD2 PCNT PDAP1 PDE2A PDE9A PDLIM4 PDZK1IP1 PEA15 PGCKA1 PHF1 PIGL PILRA PITX3 PLCH1 PLD1 PLEC PLEKHB1 PLPPR2 PLXNC1 PNKD POGLUT1 PPM1M PPP2R2B PRDM16 PRDX5 PRKCZ PRMT2 PRPH PRRT1 PRRT2 PSD2 PSTPIP1 PTGER2 PTGER4 PTK6 PTK7 PTPRE PTPRF PTPRN2 PWWP3A QRICH1 RALGPS1 RAP1GAP2 RARA RASA3 RBKS RBM45 RECQL5 RFTN2 RGMA RGS10 RGS9 RHBDL3 RHOBTB2 RNASEK RNF182 RNF2 RPH3AL RPL3 RPS6KA4 RSAD2 S100A10 S100A6 SAA1 SARDH SCOC SDCBP2 SDS SEC31B SEPTIN5 SEPTIN9 SERTAD4 SESN2 SH2D4B SH3BP4 SH3PXD2A SHANK2 SKAP1 SLC1A5 SLC22A5 SLC22A8 SLC23A2 SLC35F2 SLC35F3 SLC43A2 SLC67A1 SLCO3A1 SLIT1 SMARCD3 SNED1 SNX20 SORBS3 SORL1 SOX10 SP140L SPAG7 SPART SPEG SPMIP8 SPRYD3 SREBF1 SSH1 SSH2 SSRP1 ST6GAL2 STARD13 STK38L SVIL SYT13 TAFA2 TAMALIN TBC1D8 TBCD TBX1 TBX2 TEF TEX264 TFDP1 TG TIMP2 TIPE1 TMC2 TMEM139 TMEM140 TMEM190 TMEM40 TNFRSF8 TNFSF14 TNXB TOM1L2 TOMM34 TPCN2 TRERF1 TRIM15 TRIM26 TRIM50 TRIM7 TRMT1 TRMT112 TRPM4 TRPV2 TSC2 TSNARE1 TSPAN14 TSPO TTC22 UBALD2 UBE2O ULK1 UNC45A UNC5B UPP1 USP2 VAC14 VARS2 VAV2 VENTX VPS13D VWA1 VWA5B2 WDR90 WFIKKN2 WNT6 WTIP YTHDF1 YY1AP1 ZBTB17 ZBTB3 ZBTB38 ZBTB47 ZC3H7A ZMYND8 ZNF20 ZNF267 ZNF319 ZNF503 ZNF598 ZNF609 ZNF668 ZNF697 ZNF710 ZNRF1 ZPBP ZYX
Column: 13148_2015_64_MOESM3_ESM.xlsx-input_list-Ensembl

Genes (29): ACTN1 ACTN3 ADAM33 ADAMTS2 ARHGAP17 ARHGEF2 ARHGEF7 B3GALT4 B4GALNT1 CLDN2 CLDN5 CLEC16A CLEC3B NHERF1 PTGER2 PTGER4 SLC1A5 SLC22A5 SLC22A8 SLC35F2 SLC35F3 SLC43A2 SLCO3A1 TIPE1 TNFRSF8 TRIM15 TRIM26 TRIM50 TRIM7
Column: 13148_2015_64_MOESM2_ESM.docx-0-Additional_file_2_Gene_families_containing_age-modified_CpG_sites_1

Paper: PMC4396570
